Gene lists read by software from the paper's tables and supplementary files (Rummagene). Names were converted to human gene symbols, whatever the organism studied; row order is not kept.

Genes (714): DUSP14, OSBPL10, ODR4, SETD1A, CALM3, LTBR, POLRMT, CD58, RAB8A, RIBC2, NDUFAF4, TUBA1C, PLXNB2, HSP90AA1, EZR, ACIN1, PPIB, AREG, USP39, ARFGAP3, MEGF11, ABCA13, ACACA, HMGA1, GTF3C1, CLDN4, ALMS1, URI1, CLASP1, APP, KDF1, VCP, RPS4X, YWHAQ, MAPRE1, ATP13A1, NIBAN2, TES, GEMIN4, GNL3, LZTS2, PLEC, SLC16A1, SLC7A5, SUMF2, GNAS, POLR2B, MFSD12, DDOST, THUMPD3, NXN, FSCN1, USP13, RPS3, ZBTB41, HERC2, HBG2, TLK1, NIF3L1, ZYX, UBALD2, H3C2, SRSF4, POLR2A, VAC14, SEC61A1, TCF7L2, MDM4, CCDC12, RPL3, PPIA, PTBP3, LAMC2, SF3B1, RPS6, CTNNA1, NME1-NME2, TSC22D1, HSP90B1, FNDC3A, GBF1, BAG3, CALR, ANKRD10, KPNB1, CCNB1, LMNA, MARK4, COQ10B, OPRM1, OSR2, PHLDA1, SSX2IP, ACBD3, ITPRID2, ELF1, DHX15, TRAPPC4, YTHDF1, SCRIB, NUP155, UBE2B, SYNCRIP, LARP4, GPBP1L1, MFAP3, ATP5PD, SLC27A5, GPI, PPRC1, ZNF148, SLC4A2, ZBTB7A, PRDX4, SMG1, PTBP1, PDE3A, EXOSC9, CDC37, DDX6, BCL2L11, MIER3, ACTA1, DKK1, PTMA, ATP5F1B, KIF2C, GCLC, KRT19, CCT5, RPL13, HNRNPAB, RPS23, RAB18, LASP1, CEP131, NOTCH2, SLC29A1, NLGN2, PNRC1, U2AF2, KPNA2, PSAP, SRSF2, AGGF1, SLC38A2, WAC, HS6ST2, TCEAL9, SLC27A4, RABGAP1L, ABCF1, MT2A, PAXX, MYBL2, BAG6, PAXBP1, DNAJB11, UBC, PBRM1, ZNF830, EXOC6B, NEO1, HSP90AB1, BRD1, KNSTRN, OGA, EFNB2, CHPF, SAFB, FLNC, LRRC59, ANXA2, TMED2, EDA, ITGA3, NUDT16, MYOF, POR, SKI, PYCR1, SLC1A5, TMEM147, LTBP3, PHF2, NR4A1, CLPTM1L, H4C14, SHC1, MTCL1, FBXL2, B2M, TNFRSF1A, LAMB2, KCTD2, TRAM1, PUM1, IER5, RPL4, NAP1L1, TMEM200B, TUBB, DSG2, UBA2, MYC, EEF1A1, GTPBP1, PRDX1, ARHGEF19, EIF4H, TMEM106B, TPRN, CIAO2A, BLTP2, HUWE1, WDR1, PPP1R9B, SLF2, PPP2R5D, PPP3CA, USP53, TARDBP, DNAJB1, RPS27A, ARF1, ALG9, ARHGEF12, SFXN1, TRAP1, RPN1, H3C10, STARD7, SGTA, NSD2, RACGAP1, RHOA, CAD, GNB2, SFSWAP, ERMAP, RPSA, SMARCA5, RBFOX2, CHRM4, TOMM20, PRPF8, H2BC12, MDH2, GPX4, PTK7, RPL19, GRB2, RREB1, POLR1E, EIF4G1, KDELR1, ADAM19, CCT3, ANK3, CHMP3, WAPL, RPN2, STT3A, EIF4A3, SLC39A6, HMGXB4, HSPE1, SPRED2, UBE2D3, SLC2A1, LAMB3, RACK1, RRM2, CANX, HNRNPM, ATP11A, PHKB, HFM1, TRRAP, TBC1D15, IMPDH1, PIEZO1, NPM3, CLN6, MAGEA3, ZNF75A, CPSF3, AGO1, PLK4, TUBB4B, PID1, GORASP2, MFF, TSPAN14, UBB, PCNA, RPS16, NUP62, CRY2, HMGA2, PPP4R1, DIP2C, NTSR1, COPA, TUBA1A, JAG1, PTMS, ATP13A3, SLC20A1, PPTC7, ITGB4, NONO, PTPRA, SFN, DUSP6, CAPN2, UBE3C, NADK, MAP7D1, ARCN1, CCT6A, SLC20A2, MAN1A2, SSRP1, CLK1, AP1B1, PICALM, GDF15, SEC31A, S100A6, SH3BGRL3, XRCC5, WDR11, EYA4, CAPRIN1, SCD, ZRANB2, TMED9, MCM5, UNC13B, SLC16A3, TMSB10, MCM7, ZC2HC1A, SLCO5A1, EFR3A, ERRFI1, SLC3A2, SORCS2, PTP4A2, EIF3C, CUL4A, ENO1, CAP1, RGS3, YWHAG, CPNE4, CBX6, GAPDH, ZDHHC12, HACD3, H3-5, RO60, HNRNPA2B1, RNF139, RAN, YAP1, RBM8A, CHD4, CCNH, YWHAB, RPS29, FMC1, RNF26, NPM1, SF3A1, SLC46A1, FBXW11, WDR74, NCKAP1, CEP97, DCBLD2, PEX6, ARPP19, RSL1D1, S100A10, CDKN1A, LGALS3BP, TMEM230, HEXIM1, BCLAF1, LDHB, CHD8, IPO5, SEC14L1, CHTOP, EXOG, TPI1, IFNGR2, ALDOA, DUSP3, SLC25A5, UBE2H, VDAC1, CLDN7, H1-2, CAST, MAEL, MIF, CWF19L1, AFG3L2, KRT18, RPL28, RPS8, EREG, PSMD12, LLPH, ATP1B3, TRIM28, RBM15B, CSNK1A1, CNOT8, SERBP1, VHL, HARS1, P4HB, STXBP2, ARL6IP1, RPS5, CLU, RBM5, GLG1, GTF3C4, SNX9, CALM2, TRIM25, CCT7, H2BC5, GNB1, PLK1, CYB5R3, CAPZA1, GPC1, ANKRD30BL, KMT2E, HMOX2, WDR43, NPTN, CLIC5, USP22, STARD3, ACTB, TKT, PRMT1, CLTA, AP1S1, EPCAM, RPLP1, ZC3H11A, UPF1, ZFHX4, RGMA, WDR82, DIAPH1, NSD3, CAV2, MANBAL, GTSE1, NUP205, TRIM3, SRRM2, CDCP1, SF3B2, LAMP1, TAF1D, SLC52A2, SCRN1, INTS1, HDLBP, PCBP2, PDIA3, GTF2A1, PTPRK, SREBF2, TNFRSF10B, NAF1, SELENOI, ADIRF, ADGRE2, FASN, CBX3, CLIC1, TRAPPC10, H4C3, GRN, HNRNPU, MDM2, ARL6IP4, ADO, H2AC19, TMED10, GPHN, AUP1, TOB2, TVP23B, BSG, RPL8, COLGALT1, KRT8, CCND1, CYSTM1, TRAF7, HPS4, CCDC6, DDR1, MCM2, SIPA1L1, PTPRU, HNRNPF, ABHD17C, LSR, NCAPD2, RPL32, HLA-C, RPL15, RPLP2, UNC50, IRF2BPL, KIF1C, FLNA, PDE4DIP, CEP350, PDIA4, POLR1B, EI24, RPL36, FTCDNL1, PPP2R5A, CCNI, MASTL, CYCS, RPL17, SLC25A3, RPS11, ARPC2, DAG1, MIEF1, NUMA1, EIF3L, DYNC1H1, ITPR3, RNPS1, H1-4, MYO1B, HSPA8, RBPJ, DVL3, ARIH1, RPS19, COPG1, STRIP1, GPATCH2, PPP1R15B, RPL10A, EIF4A1, EEF2, PKM, SYMPK, DHCR24, FOXK1, PTGES3, DMTN, AHCY, POLR2E, HSPA9, ETV1, PLEKHH3, PXN, LMNB2, AIFM2, TUFM, SGO1, LIMS1, EMC2, ABHD10, ACTN4, XRCC6, AGAP3, ATP5F1A, PABPC1, RAD1, GSK3B, WASL, DSC2, FTH1, PHB1, NFE2L1, NME2, TULP4, RPS13, FTL, UBA1, PDP1, NUCLEOLIN, TSPAN3, AKAP12, MUS81, FBXL5, VARS1, TTC7A, SETD5, CTNNA3, TMEM107, DAP3, NSMCE3, CD151, EGLN2, RPL18, SNX1, DVL1, BUB3, DNASE2, XPO6, RPL7A, NOL11, AARS1, SUN1, BSDC1, TRIP4, DHFR, MTMR10, B4GALT5, TARS1, SELENON, LDAF1, HMGCR, UQCR10, TROAP, HSPA5, MAZ, DNAJA1, ACTG1, TCF3, ISYNA1, SPINT2, GANAB, KHSRP, PRDX6, ELK1, PAPOLA, MYH9, ANKRD11, ZNF696, PFKP, EIF3A, RPL13A, DUSP4, DACT1, ACTR1A, EIF3I, PFN1, HMGB3, CIAO2B, AAMDC, NME1, MYO1C, GTSF1, APLP2, FAT1, JAG2, VPS13D, RYR2, CLTC, PSMG2, BAX, CS, SLC37A3, ACLY, RPL23A, LDLR, CFL1, RNPEPL1, PRKCSH, ATF4, TUBA1B, HNRNPUL1, PRRC2A, MTDH, SVIL, ATP1A1, AZIN1, TOMM34, CYB5B, AP3D1, IER3, MBNL2, WDR33, HNRNPK, UBR4, H2AX, MT1E, H3C4, DDB1, KPNA6, CTNND1, NET1, ASPH, AKAP1, EIF3B, AKAP6, HMG20A, H1-0, INTS5, ESRP1
Column: 41467_2022_29309_MOESM9_ESM.xlsx-WT-1_PAR-CLIP-Unnamed_10
Caption: To identify the direct targets of PUM1, we performed PUM1 PAR-CLIP experiments in WT HCT11**6**  Supplementary Data 6

Genes (615): PEDS1, RNPS1, MGAT4B, PID1, PTK7, USP13, RPS12, CIAO2A, RPLP0, EIF4G1, GNB1, HDAC2, MVP, EIF4G2, NDRG1, NUCKS1, TNFRSF1A, TRIM11, RPS29, UNC50, ABCC1, IMP3, CCDC6, UBQLN1, PAICS, SEC61A1, SRCAP, CCT5, TECR, DHX9, SRRM2, H4C15, ZMAT3, RBPJ, UBC, SLF2, OSMR, GNB2, SLCO5A1, ARMH4, ARHGEF2, AP1S1, NACC1, TNFRSF12A, PISD, SETD1B, PYCR1, HNRNPM, ARL6IP1, SIN3A, SLC29A1, PACC1, LARP4B, YWHAG, RPL18, BCAP31, MCM4, TAFA2, SHISA5, TUBA1C, ABCE1, SMARCC1, RNF139, MRPL49, STYX, SLC38A1, PUM1, UBB, POLR2L, TOP1, RPS2, DNAJB4, CDK19, UBA1, HSPA5, SFSWAP, KPNA2, CD151, TMED10, PRMT1, TGFA, SHANK3, EML3, AHCY, SGPP1, PDIA6, RPS3, RAB18, PRDX6, PLBD2, IARS1, KIFC1, XRCC5, BRD1, SLC25A6, UBL5, MRTFB, PANK3, LHX2, RALGAPB, PCDH1, SLC2A1, AP3D1, CABIN1, HNRNPA2B1, DNAJA1, NDC1, MCM10, H2BC18, CDV3, AHNAK, CTBP2, EEF2, EXOSC9, POR, H4C14, WSB2, STUB1, TEX36, DNAJB1, CAVIN1, SLC20A2, YIF1B, ALDOA, CD81, RPL13, FXR1, HSPE1, CD9, TCERG1, MALL, NOP58, MINPP1, NFAT5, CBX3, KRT19, PPIB, RPL27A, BSG, SAFB, EZR, ABCA13, POC5, RPL32, PRNP, RRM2, CLIC5, MTCH1, PABPC1, EMC2, PLK1, YBX3, NET1, LMAN2, LMTK2, KIF1B, RO60, NLGN2, MASTL, GRHL2, SMURF1, PSMD2, KHSRP, RPL11, C1orf198, RCC2, GSK3B, MALT1, KLHL21, ITGB4, RACGAP1, NME1-NME2, REEP6, DPP9, CHPF, SPIN1, MAEL, TFDP1, CCT2, UHRF1, CFL1, FTL, ACTN4, PUF60, VDAC1, PCNA, BUB3, NR4A1, SEC61B, COX7C, DDX42, SKI, PLOD3, DDOST, PTPRF, MRPL10, PNRC1, CALM2, VARS1, IFNGR2, CSNK1A1, UPF1, HNRNPL, FASN, AREG, RHOA, FTCDNL1, TRIM28, CARS1, ABL1, ATP5F1B, CTNNA3, SIPA1L3, MTDH, TMBIM6, ID2, HNRNPK, MCM7, NRIP1, PFKM, ARHGDIA, SRSF4, SLBP, PPP1R9B, ADNP2, FSCN1, CD44, SCD, EIF3A, GAPDH, SLC3A2, FAM20C, MTX2, PLEC, GCLC, HSP90AB1, CAD, S100A16, HUWE1, SLC71A2, MTOR, UBE2Q1, ELK1, TKT, SRSF2, LZTS2, VAC14, SLC25A3, TRAPPC4, ARHGAP35, PACSIN2, ZNF696, CXXC5, SLC7A5, KRT8, TET2, NUCLEOLIN, TSLIG3B, CYCS, ENO1, CANX, AGBL5, PPP2R1A, MORF4L2, RPS11, ZNF830, RGMA, RPL19, EPHB4, RNF11, NAF1, BAG6, PKM, RTN3, RPS6, ARL6IP6, ALYREF, TAF1D, RPL7A, LDHB, CYB5B, UBR4, SEC31A, PHKB, UNC13D, B4GALT5, RPL3, RPL4, HNRNPH1, VTA1, HSP90B1, AAMDC, CHCHD3, TTC39A, PNP, SF1, GLG1, GTPBP1, PLXNB2, PLSCR1, S100A6, TRIP4, SLC38A2, COPZ1, DYNC2I2, BTG2, SNX16, EFR3A, RPL15, ANXA2, ETNK1, WDR82, MND1, PFKP, RPL13A, EIF5A, MFSD12, RASGEF1A, PFN1, PSAP, LIMS1, JAG2, CDCP1, INTS1, FBXO42, CDK2AP1, CHRNB1, DYNC1H1, RAB10, NPTN, COX6A1, SNRNP200, ECPAS, IPO5, LARP4, COX7A2, PHLDA1, PSMD3, ATP2A2, DUSP6, ELAVL1, MKI67, SHMT2, PDE3A, P4HB, BMP4, FERMT1, FARP2, AFF4, KNSTRN, SLC20A1, APLP2, UBE2H, CIRBP, LLGL1, GPATCH2, COX4I1, SPINT2, NOL11, KIF1C, KAT8, MIF, WDR43, MTMR10, CLIP2, MGAT1, BOK, LGALS3BP, NCAPD2, CTDP1, ARF1, DDX39B, DSG2, BAZ1A, PYGB, RPS5, BCL2L1, DCTN1, FAM3C, JUNB, RPLP1, TSPAN14, ATP1B3, RPL17, TUBGCP5, GNAS, PCBP1, MFAP3, POLR3A, PMPCB, RPS4X, NOC2L, ATIC, UBE2N, MYC, RPL23A, HSPD1, EDA, STRIP1, POLD2, HSPH1, PARP1, RELB, ANKRD30BL, NOMO3, LDLR, EPHB2, FZD5, RPSA, RPRD1A, MAP2K3, ARF6, PIEZO1, ATAD2, POLR2B, SUN1, ZDHHC7, RPS23, TUBB, C12orf57, MIS12, ZC2HC1A, BZW1, WDR74, CHD4, NSRP1, UBAP1, MRPL28, WAPL, SLC1A5, ATM, GFOD2, NME1, ALKBH1, POGK, MTO1, HTT, SRPK1, CHMP1A, BRIX1, NHERF1, CAPN2, STOM, AAMP, TMEM107, TRAPPC3, RNF44, CNN2, PEMT, ATP1B1, UBAP2, U2AF2, GRB2, HMG20A, RYR2, RPS16, NDFIP2, SLC37A3, NUCB1, KIAA0825, TOMM20, FKBP4, TUFM, RPL8, NMT1, OSBPL10, CLSTN1, PTBP1, HSP90AA1, SNRPB, FLNA, HELZ2, LSR, EIF3B, GORASP2, CDH3, MAN1A2, KREMEN1, TSC22D1, CHST3, YTHDF3, TPI1, INO80D, OPRM1, MBNL2, SUPT7L, CD58, H4C5, SLC16A1, SUMF2, AREL1, CFAP298, CCNB1, EEF1A1, SUPT6H, CLDN4, CAPN1, PSMA7, CCT8, PRDX1, CYP24A1, BMI1, TES, HMGB3, CALU, TTK, FBXO5, TCF20, PEX5, MRFAP1, PPP1CA, FTH1, ITPRID2, ETF1, FLNB, DIAPH1, SLC52A2, PPP1R15B, AP2B1, DTYMK, MBD3, TIMP1, ADRM1, NCBP1, POLR2A, ARHGEF19, ACTG1, EIF4A3, UBXN2A, SEC16A, CCDC12, KPNB1, EDRF1, IQGAP1, DHFR, CUTA, OGA, ZYX, SF3B1, NFE2L1, NDUFAF4, IDS, WASL, UQCRQ, PPTC7, GDF15, RUVBL1, SF3B2, COPA, CDKN1A, TBC1D15, H3C2, PRRC2A, MACF1, CLTC, ZBTB4, SREK1, COQ10B, H1-0, ASH1L, COL6A1, AKAP12, KRT18, UBE2NL, PAPOLA, TPT1, CEP97, GPBP1, FAT1, HMGA2, NUP205, GNL3, MLLT1, RHOB, LRRC59, ELL2, RACK1, PDCD6IP, PRR14L, TCEAL9, HMGA1, PWP2, GNA11, SLC25A39, MED10, H2AC17, TUBA1B, HFM1, HERC2, PLCG2, SPTBN1, HSPA8, LRMDA, TK1, SORCS2, CCNT1, ACTB, DKK1, NOMO1, FRAS1, GPI, PRPF8, ATP1A1, BAZ2A, H2AC18, OXA1L, SSRP1, PICALM, DDX10, DUSP1, USP53, H3-5, KDM5C, XRCC6, DCBLD2
Column: 41467_2022_29309_MOESM9_ESM.xlsx-WT-2_PAR-CLIP-Unnamed_10
Caption: To identify the direct targets of PUM1, we performed PUM1 PAR-CLIP experiments in WT HCT11**6**  Supplementary Data 6

Genes (1009): ACBD7, EXO5, BLVRB, KIF3C, CDKN2C, S100A3, INHBB, COCH, CSRP1, DUSP6, ADCY9, SLC68A1, SPRY1, HEG1, HEPH, SLC19A2, NFIA, P2RX5, KRT7, HAS2, PDCD4, IGSF5, C2orf68, MTUS1, ZNF385A, HAGHL, MELTF, SNRNP200, ALOX15, ANXA6, WDR35, C8orf33, MCAM, FMNL3, MICA, CCND3, GPR15, HOXB4, TMEM92, SATB1, EHD1, EPS8L2, TIMP3, DPP4, RFX3, GRB7, SLC2A3, AK1, SHF, KRT81, PRKDC, RGS16, NKX3-2, RNF19B, TNS3, SAT1, EREG, ATG12, MRC2, MYH15, ZFAND2A, RGS9, MOXD1, LAMB1, PEAK1, SAMD12, CYB5R3, GPR162, AXL, CDA, MYADM, RAMAC, DHRS2, HMGA2, PLEKHG2, CACNA1G, VWDE, SYDE1, SCN1B, NTN1, DCLK1, ORMDL2, FSTL3, AFAP1L2, KLF10, CRABP2, RILP, MIEN1, GCAT, GNA11, F3, HK2, SPRED3, ZCCHC24, FAABTP, SH2D3A, HYI, PER1, CACNG6, TMPRSS5, LARGE1, EVA1B, GPAT3, CBR3, CD47, IQGAP3, NEDD9, FOXD1, TUBB2B, TTC9, CENPM, PTTG1IP, ARL8A, ID2, CMTM7, PMEPA1, ZNF516, WNT5B, WWTR1, ITGA9, KLK6, HNF1B, DCTN3, STX11, SLC39A13, BHLHA15, CITED1, FRMD3, ADAMTSL5, GNAI1, HM13, RAB3B, PXDN, TCF7L2, ADGRV1, COL4A5, TGFB1, SYNGR3, CALM2, HUWE1, H2BC12, RET, ATP6V0E2, CCL26, ZBTB4, GPR87, CLIC3, SH3BGRL2, SCARA3, ANKLE1, NUP160, FN3K, SECTM1, LMO4, FGFR1, PFKM, RAPGEF1, OR51B2, TMEM151A, POLR1G, SULF2, AMIGO3, VSNL1, SLC36A1, PLXNA1, MTHFD1, ZDHHC22, SLC18B1, CSPG4, GALNT14, E2F5, SERPINE2, SLC1A4, CD63, CRIP1, TUFM, MEAK7, ARL4C, SDC4, BMP1, MYB, POPDC1, SPARC, LRP1B, INPP4B, RSAD1, SORBS3, TNFRSF12A, C1R, IL20RB, EPRS1, SELENOS, RAB25, ABCD1, NR1D1, CDH15, RAC2, UCN2, GAS2L1, ZNF397, DUSP2, ACAD10, ATP6V0E1, TOR4A, NOTCH3, SLC38A12, BCL2L1, COPG2, MAP3K1, LZTS1, SERINC2, DPM3, ABCC2, TINAGL1, FAM43A, NIBAN1, H3C1, TPRG1L, FLRT3, UNC13D, MCFD2, MPLKIP, ANK3, NF2, UNC13A, NCEH1, ALDH1A3, EFNA5, SOX12, NGFR, ATP6V0A4, NAT10, CYP26B1, HTR1D, SYK, PROM1, RBM28, RAET1L, EHF, STXBP6, NCBP2AS2, FHL2, SKIDA1, TUBA1A, CCDC33, DGKG, NWD1, KIF12, BMP7, FOXO1, LOXL4, DOCK4, PARVA, CPOX, FAM117B, MDN1, SERPINA1, SERPINH1, CCNB1IP1, ANO1, NPAS2, MUC13, ANXA5, CALM3, CORO6, PDE3B, MMP19, ANKRD13B, DRAXIN, HOXB8, KLRC2, PDCD11, KRT8, PNMA2, TSPAN18, TBC1D16, SSH1, EGR1, JDP2, STK39, HSPG2, JAG1, ARSI, ATP8B3, MT-ND1, AJUBA, STC2, SUSD2, SLC9A1, SDC1, ERFE, PAG1, CHCHD10, TNS4, FHIT, PYGL, SMAD7, RTN4R, STK17A, TMEM184B, PEA15, TRABD2B, KLK10, AQP3, LTBP2, KLF2, ADRM1, SLC25A44, TUBB6, LEPROT, PIK3R3, ANKZF1, FBXO2, PSMC5, STAT5B, MGAT5B, SNTB1, NPEPL1, DCBLD2, VASP, NPTN, TSPAN4, SLC1A3, FUT8, FRRS1, A4GALT, CCNJL, DDN, ANO4, PTP4A1, ADAT2, PHLDA3, KDM5B, SEC14L2, DPYSL2, ANKRD22, TNFAIP2, LAT2, CDC42BPA, PDGFB, ECM1, ERVMER34-1, IGFBP6, PTPN14, CTNNB1, TPST1, RAMP1, NEBL, CENPO, FGF19, PLOD3, SLC40A1, CST6, HERC1, SCN4B, IPO11, EGLN2, MARS2, H2AC14, HSPB8, CD9, PUM1, NEO1, MICALL1, WNT11, MKX, UBASH3B, AFMID, RPS6KA2, ADGRF1, MBNL3, SERPINE1, SETDB1, TMEM59L, LGI3, ULBP2, HAS3, DNAH3, SPSB1, TSEN2, SOCS3, PTH1R, CYP24A1, UBE2C, RNF144B, PALLD, DDB1, PCYT1A, MAPK8IP2, PYGB, TMSB4X, B3GALT5, GPC1, KLRC4-KLRK1, S100A11, MYBL1, MYL6, MRI1, VTI1A, ANXA10, PIMREG, TRAP1, FBLIM1, LAMP3, IL17RB, ATG2B, PTGS1, CREB3, APOBEC3C, BTD, KLRC3, COL13A1, HMCN1, IRAG1, CKMT1B, RHOC, ARHGAP45, TTC7A, DLX3, CDK5RAP3, SAMD3, IARS1, COL6A1, SLC16A9, CASD1, SLC38A2, PELI1, AP3S1, CLDND1, HOXA3, GBX1, DOCK5, ESAM, RND2, DMBT1, FAM222A, CDKN1A, KICS2, VMAC, KRT18, GART, PSMB4, CKMT1A, SLC7A2, ACP7, DOK7, KIFC3, FHOD1, POLR1B, FN1, DENND2A, CYP2S1, ILK, TNS1, LYL1, ZNF185, UBE2D4, MXI1, TMEM200A, TMEM139, APLP1, SPRY4, PTPRM, NFE2L3, PCDHB13, PRSS12, ZNF426, XDH, LTBP3, KATNAL1, TOM1L2, PSD3, ITGB4, LRRC15, IGSF9, ARL4D, URB1, C19orf33, GCN1, ZNF462, HOXC6, PCDH7, SCNN1A, RPL37, DYNLL2, BCL9L, MISP, S100A4, H2BC14, SAMD13, ACSL5, FAM110C, RNF141, MICAL1, ZBED4, CRIP2, GOLGA7B, ABCB6, CDKN2D, ZBED2, LGALS1, MIA, PARM1, ACTR3B, KIAA1958, GPX8, DIMT1, SNTB2, GAREM1, NFATC2, COX6B2, ENOSF1, MUC1, CD24, PWWP3B, AHI1, CRIM1, LONRF3, PCYT2, C1QTNF2, IL17RD, STRA6, TIMP2, FOS, OVOL2, DACT1, SAMD4A, SLC35D4, BZW2, CPNE2, CHD4, EPDR1, TUBB2A, BAMBI, DRAP1, RAP1GAP2, PIGY, FZD6, PAPSS2, BCL7C, EPS8L3, IL1R1, SBF1, PXDC1, SACK1H, HOMER3, NPNT, TGFB1I1, CHMP6, GEMIN5, TRIML2, RAB15, RGS2, PLEKHO2, PRICKLE1, TENT5B, MT1F, TBC1D30, DDX24, GOSR2, TRIB1, TGFBI, HILPDA, LMF2, HIVEP3, CAVIN3, DDX60L, GIPC1, KLHDC8B, PLA2G6, SMPD1, CSF1, MEF2C, SORBS1, LIMD2, FAM162A, TCN2, SEMA3A, CD59, FOSL1, TJP3, CTSZ, ITGA3, CLIC4, ECE1, STING1, LAPTM4B, GADD45B, OR51B6, OCLN, ELP2, PLA2G4A, GLI2, NPC2, EHD2, RPS4Y1, TNFRSF6B, GRIN2B, BBS10, SP5, TGIF2, CHPF2, ADAMTS2, LTA4H, CHRM1, UBE2A, NFIB, CACNB4, CLTB, CNN3, APOBEC3D, TMEM270, OSBPL3, PAM, DENND2B, NAGK, ADRA1B, ANKRD13A, ACP2, FOCAD, NFE2L1, PLK2, RASL10A, ZYX, RUNX1, UCP2, ARRDC4, TBC1D2, ASNS, ATOX1, MBTD1, JPH1, WNT6, HIGD2B, SCG2, TTC22, SMAD6, B4GALNT1, CTSD, MAPK8IP1, PMP22, PASK, AMN1, CPA4, STEAP3, MSX1, PCBP4, FBLN5, PDLIM2, CHST1, MRGPRF, HCFC2, MYLK, ZNF365, PIK3AP1, PFAS, GLRX2, MID1, KLF4, PLEKHS1, TM2D2, WNT7B, MSRB2, LTBR, KIRREL1, WNT7A, ZWINT, PRSS33, CKS1B, AAK1, EPHX2, FARSB, ZNF512B, NTN4, ST3GAL2, CSRNP3, EBPL, NOA1, PLEC, MPP7, GPR63, DEGS2, MSRB1, ZBTB18, BORCS8, PDLIM5, ANKRD1, SHB, HYAL3, DHX32, KYAT1, INS-IGF2, NMNAT2, PLPPR4, IFIT1, MYL9, PHKA1, VIM, LCK, PPP1R3G, L1CAM, TWNK, ARHGEF40, TTYH3, DCUN1D3, IFI6, CGB2, DAP, SLC12A4, RAPGEF5, FZD3, S100A14, SH3BP4, FAM13A, TACSTD2, C2CD4D, PACSIN1, GATA2, FOSL2, RUNX2, ALDH18A1, LIMS2, CLCN4, DKK1, LOXL2, PRSS23, SDC3, H3-3B, CHRD, TINCR, NR4A2, PDLIM7, GNA15, SACK1F, WFS1, BEX2, ICA1, RNF13, EML1, TMEM106A, CYB5R1, YBX3, TMC5, CAVIN1, SEMA3B, TAGLN2, VGF, FOSB, GAB2, INTS10, UBTD1, LYPD3, CELSR1, ALS2CL, PCDH1, RHOBTB1, PGF, FPR1, COX18, RBM24, TMC6, CHD5, ST6GAL1, EMP3, NAV3, MAOB, EXOC7, MCM7, ERLN, AMOTL2, MEIS3, SLC7A11, LMAN2L, TIAM2, EFTUD2, CUEDC1, ITM2C, WIPF3, LIPG, SEPTIN4, PLXNA3, CDC42EP2, SLC37A2, FXYD6, FBN1, OSGIN1, CHST4, HES2, SORT1, CIB2, FBLN1, SH3BGRL3, SOX13, CD79B, DES, RAET1G, CAMK2N2, ABTB2, ZNF772, DHX33, PPME1, FBXO32, THRB, PDLIM1, SYNC, FOLR1, DBP, SUPT4H1, PAX2, MACC1, LARS1, MC1R, MAP3K5, GLIS3, MMRN2, MYC, LRPPRC, MGAT4A, CCDC102A, HOXB9, WDR3, IL32, SHC1, ILDR1, RAB35, GPRC5A, SUSD1, SEMA7A, TMEM98, SYNE3, PAICS, GAS7, BTBD6, TRIM16, CEMIP2, ILDR2, LASP1, S100A10, ZNF358, PRAF2, TNNC1, NOTUM, NT5DC4, DUSP1, NPTXR, FOXC1, POLR3G, FGFR3, SCUBE1, COLGALT1, SMIM3, ZNF8, SLC43A2, STEAP1, UBAP1L, COL9A2, RSRP1, HTR7, CCN2, FXYD5, SEMA3C, PRF1, MGLL, PKIB, BICDL2, MAL2, RBMS2, MLPH, ODAD2, ZNF333, CLU, BCAM, CAD, DMTN, C1orf210, HR, SLCO1B3, TIPE3, SYNM, AREG, IRAK1, KRT80, OLFML2A, TMEM171, TRAK2, AIFM2, RBBP8NL, LCTL, CCND1, DNAJB2, PROM2, KLHL5, TBX21, WNT9A, DYSF, MATN2, HS3ST1, ICAM5, PLEKHA6, FBXL20, AXIN2, TSC22D1, HEATR1, MEA1, DNAJB6, SH3TC2, IKBIP, KRT16, CRLF1, TGM2, WDR12, ACVRL1, MGST1, MDGA1, PALM3, SORD, CCDC97, GRB14, SLC2A1, MAMDC2, ACTN1, RCBTB2, PLEKHH1, NANS, MTARC1, MAPK4, RPS6KA3, CAPN6, THBS1, CRAT, DRD1, COL6A2, CR2, ADGRG1, WDR62, LDLR, SGK1, APOBEC3G, DAG1, SERPING1, LAMP2, ARF4, ZNF703, CAPS, CDCA3, INSYN1, GSR, JUNB, MSX2, SLCO5A1, PTK6, CPTP, SLC35F6, EGF, ALPP, SOX4, ICAM1, ZNF608, ZFYVE21, CEACAM1, S100A2, VSIR, HSP90AB1, ALPG, HIPK3, ITGB5, ZP3, PCDHGB7, WTIP, ABHD14B, ROBO4, GCNT3, GPER1, ZNF589, CA8, MOK, SLC6A9, POPDC3, SEMA6A, EEIG1, KIAA1549L, CDK2AP2, ARC, CMTM6, SELL, FSTL1, ADGRA2, SLCO1B1, PDK4, DLK2, VDR, TCP11L2, KITLG, MRPS30, P2RY6, GCHFR, MAT1A, RBPMS, L3MBTL3, PIK3C3, H2AX, MAML2, ZIC2, TBC1D19, ERVK3-1, TM4SF18, WNT3A, PLEKHD1, HOXB7
Column: 41467_2022_29309_MOESM8_ESM.xlsx-PUM1_KO_CHANGED_mRNA_KEGG-Unnamed_1
Caption: of gene expression changes at the mRNA and protein levels for Pum1 knockout is 0.69**5**  Supplementary Data 5

Genes (1100): RPL31, ATOX1, TMEM250, RBMS2, TBKBP1, TGM2, MAP7, CYP2R1, EHD1, SLC38A9, SCNN1A, TNFRSF21, RGP1, ISY1-RAB43, CALCOCO2, SLC39A13, WNT6, STARD8, SMAD6, MFSD2B, TBC1D2, SEMA7A, ARHGEF2, ZNF296, SOX4, CPS1, MAP3K5, ACSL5, SAMD5, MYC, RPS6KA3, HYI, MBNL3, SMIM10L2B, PEAK1, TUBA4A, TMEM38A, NCKAP5L, RUNX1, CAMTA2, SF3A2, SLC36A1, TMEM184B, TBC1D19, C19orf33, RAP1GAP2, CRIM1, MARCHF5, FLYWCH1, NOXO1, RASGRP1, SPIDR, SYNE3, IRS1, SPARC, MAP3K14, INSYN1, MAIP1, SLIRP, COL9A3, SSH1, TENT5B, AGPAT4, PLXNA3, PRX, FZD3, ZNF397, NCOR2, HNRNPR, ELP2, FHOD1, FCHO1, ZBED2, SLC20A2, VSIG10, NOTCH1, KSR2, LRATD2, KYAT3, PROM1, GJA3, ST3GAL1, VGF, ANK3, IL17RA, ORC5, DLG4, CSK, RNF141, ALDH4A1, ASCC3, HMGCR, PSRC1, FASTKD2, SSH3, PAX2, MPRIP, MARVELD3, SHFL, ZNF365, MICALL2, JOSD2, VTI1A, SIPA1L2, RBP1, ZNF385A, KICS2, HAS3, AXL, ABCA3, ATP2A3, PNPLA6, ABCD1, DUSP9, PDGFB, MYLK, WDR25, GAB2, NR1H2, LSM14A, ZFAT, GPN3, SH3YL1, MC1R, SLC6A9, LAMB1, PACRGL, PKMYT1, WDR62, PDHB, THOC2, U2AF1L4, GPRC5C, ELOVL6, PACS1, LIMD2, KLK7, GDAP1, MEIS3, ITGA2, ADCY9, ARHGAP33, S100A4, WNT3A, NOTCH3, RTN4RL2, B4GALT6, MRPS30, CCNJL, SLC25A29, ACTR10, FRRS1, LYPD3, CACNA1G, HR, GLIS3, PSD3, TUBA1A, FOXK1, PGM2, VASH1, EIF2S3B, TEDC1, PPDPF, FBLIM1, QTMAN, PDE2A, ADAMTS15, ZNF358, MICALL1, CGB7, SEC11C, TMEM270, KLF16, CCN2, A4GALT, PLCD3, CUTC, FAM43A, COPG2, WDR90, LRFN3, RAMP1, CFAP97D1, E2F5, WDR89, GCHFR, ATP8B3, DRAXIN, MIA3, CACNA1H, MYADM, EHD2, SYNM, AHI1, SYK, SAMD4A, PLEKHG2, EVPL, ATP2C2, ABRACL, TMEM121, SLC31A1, GPR153, TIMP3, DMWD, CFAP251, ST3GAL2, MRAP2, PLK2, RTN4RL1, ALS2CL, BMP1, EFNA5, OBSCN, PLXNB1, FAM13A, MELTF, HOXB9, C1QL1, CHST1, ZBTB46, CCDC61, ANKRD34A, CDKN2D, HOXA4, ARL4C, ANKRD22, RTN2, NAV3, CALM3, TMEM59L, PRSS33, RBPMS2, CPNE2, TESK1, TTC12, TMC5, NR4A1, APOOL, GSDME, DMTN, ZNF512B, FN1, L3MBTL3, VIM, IGFBP6, ARID5B, ATP8B1, NPEPL1, DES, MATN2, COL4A5, EML4, CHMP2B, FAM107B, RASD2, AOC2, ZNF469, SLC16A6, PDIK1L, COCH, CHST2, SYTL2, NGLY1, DUSP10, IL17RB, SLC45A1, TPD52L1, NEO1, GSR, TUBB4A, CENPM, NADK2, BCL9L, TRAPPC2, TMEM151A, PAK4, GEM, MICAL1, AREG, SESN1, LTA4H, ALDH2, USP53, ZNF516, PCNX3, VASP, MVP, PRF1, KLRC3, SMIM20, TBC1D17, RADIL, PSMD14, NINJ1, CNTNAP3, C17orf75, EGR3, SDC1, TAOK2, MAP3K11, TBC1D8B, GMIP, CHRD, GAREM2, HSPD1, CEP170B, ZC3H4, LTBP3, GCH1, SPACA9, PRSS12, PLXNA1, SEPTIN4, BCL7C, SOX18, SEMA3A, PKD1, TSC2, COX18, PTMS, SNAPC4, HCFC1R1, FMNL2, COL13A1, AKR1E2, RDH10, PIK3R3, MGAT4A, SLC9A1, PCDHAC2, FBXO2, STEAP2, BICRA, RGS2, ECM1, RIPOR1, ZCCHC24, PLEKHF1, ACOXL, ZNF628, ZNF3, CHMP4A, HOXA10, SH3BGRL3, KLHDC8B, ROGDI, FBN3, DLX1, CRTC1, LPXN, FSTL3, ZNF608, NFKBID, MRTFA, LIPG, MRPL30, MAP1S, OR51B4, MRC2, RGS16, EMP3, THBS1, NRIP1, ZNF703, TMEM107, EVI5L, TMEM65, CDR2L, HSPE1, STAMBPL1, SBF1, TINAGL1, INPP5E, MSX2, HOMER3, SEMA3C, TMEM175, MDGA1, SYNGR3, GDPD1, HLA-A, ACBD7, HEG1, POLG2, BPGM, HSPBAP1, NXPH4, LGI3, GIPC1, PALM3, GRHL2, EHF, MCOLN2, TOP1, AP1M2, H3-3A, PXDN, PCGF2, ULK1, NOTUM, SLC2A3, LINGO1, SCN1B, SNX21, NOAZFP, C2CD4C, IRF2BP1, HSPH1, CPEB4, DCAF13, NDUFAF4, PXDC1, SLC1A3, HMGN3, CDK5RAP3, CLP1, LAMC3, RET, ZNF488, FXYD6, CIC, ARHGAP45, ARHGEF25, PELI3, RIBC2, MAP7D1, HMCN1, FSCN2, NDUFS5, NRGN, FOXP4, CCT8, AP3B1, TNRC18, CAVIN3, SH3PXD2A, SLC29A4, RAB38, MPZL2, SRRM3, C15orf61, SSBP4, FNDC4, VSIR, ADGRV1, PSTPIP2, MEA1, POLR1B, LIPH, IFITM2, MTX2, KIF21B, EMP1, SLCO5A1, CHST14, LAPTM4B, EIF4E3, C8orf58, TELO2, SLC16A13, VWA5B2, FUT8, TRIB1, RBM28, CORO1A, EFNB2, CLDN4, S100A3, CASP4, APOL2, ARL4A, GATA2, PLAU, SCAF1, CD68, FGFRL1, RAB3B, PRRT2, CNTNAP1, PALM, WTIP, NLGN2, ZFP41, SIPA1L3, RCHY1, RAB15, HTR7, INF2, BMP7, LAMB3, CDCA7L, MED26, RPAIN, FNDC11, CAV1, NKAIN1, MTUS1, CYS1, KLF4, AMOTL2, KRTCAP3, ANGPTL4, LOXL2, EGLN2, ILDR2, NR2F1, PSMA2, TNNC1, ADAMTS2, ZCCHC12, DISP2, BORCS8, MTCL2, IL17RD, MINDY2, B3GNT5, MIS12, SACK1B, DNM2, STK39, MEF2C, ENKD1, SEM1, UBL3, C21orf91, PHACTR2, SERPINB8, PAM, CSNK2A3, MIX23, PYM1, PWWP3B, FH, DSC2, SIX5, MLLT3, ZDHHC6, ERC1, MAOB, SLC30A1, INTS10, AXIN2, RTN4R, MYH15, ACOX2, C1orf210, TIMP2, ENPP5, ZBTB8B, RPL17, TNS2, RPL34, DRAM2, VTI1B, COL6A1, ZNF219, GADD45B, ANKRD29, TSTD1, PDLIM5, COL4A3, NPTXR, TAFA3, EML1, SP5, CASZ1, FBLN5, MIGA2, LDHB, FLNA, CRIP2, SMYD2, UPP1, HK2, SHROOM1, P4HA1, FABP5, HSPG2, POLR3G, RBFOX2, VEGFB, S100A14, RPL5, YBX1, YBX3, MAFA, TNFRSF10A, MPP7, B4GALNT1, ARL15, COL6A2, LBX2, RNF144B, PML, GPSM1, SLC35F2, LIMS2, SCYL3, KIF12, FAM131B, PPP1R14C, ADGRB2, ARHGEF9, ACAA2, NXPE3, OSBPL10, FAM171A2, ABCC2, FHL3, C8orf76, CCNI2, FAM117B, ATN1, CHD5, ATG2B, CCND3, LMO4, LOXL4, F3, KRT7, ILDR1, MAPK8IP1, PATJ, NUAK2, CELSR1, MYH14, ICAM1, IL13RA1, PROM2, TBXA2R, HES2, H2BC13, H2AC14, DYSF, NUDCD2, NUMBL, TNFRSF6B, FAM110C, VPS18, ZNF280C, MYL9, MCAM, PCDH7, CHCHD4, MTERF3, PTGR3, PPP4R3B, ASNS, TRIM47, CFAP68, KIF26A, ZNF704, MGST1, BAD, NTN1, GAS2L1, ADRA2B, MADD, REEP2, SCARA3, LYST, CPTP, MLPH, CNTNAP3B, SIAH1, POLR1F, TINCR, RPS4Y1, EEIG1, CAMK2N2, SKIDA1, CTNNB1, KLK8, UNC13D, RAB25, CTSD, FBXL19, ALDH3A2, PLA2G4A, SUSD2, TNS3, PC, CLDN7, DMAP1, DKK1, PLSCR1, ALG8, HIVEP3, ARC, SLC37A2, NRP1, RNPEPL1, PUS3, MACC1, PLXND1, CD99L2, PDE4A, DHRS1, SEMA6B, TSC22D1, CACNB3, AMMECR1, HDAC10, MBD6, RAB19, SLC25A44, POU2F1, FZR1, CDH1, TGFA, SLFN5, DOK4, PKIB, GART, NF2, MAL2, FOLR1, CHPF2, CDCA3, SMPD1, TLL2, EXO5, FASN, TESC, COX6B2, LMX1B, TADA1, TNS1, ITGB4, ANXA6, SLC25A20, MOB3B, L1CAM, SAMD1, CAVIN1, CYB5R3, KANSL2, SLC49A3, PROSER3, CHORDC1, GALNT5, ATP6V1G1, LAMC2, TCN2, SACK1H, STOM, PLEKHO1, TGFB1, ZNF213, WNK1, PITPNM2, MIIP, CCDC97, SIPA1, BHLHE40, TMEM205, THAP7, FBLN1, TFPI, EBPL, ERFE, CDS1, DOCK1, SYT3, WNK2, PDLIM7, MSLN, GGCT, DGKZ, JCAD, EPN3, ADAT2, IMMP2L, BTN3A1, CUEDC1, DUT, PPA2, SPATA33, EEF1A2, FMNL3, FARSB, AQP3, SEMA3B, STING1, UBTD1, AMIGO3, TLE2, KREMEN2, GCC2, RELL2, ANXA1, PPARG, ARHGAP42, OLFML2A, TNK2, SH3TC2, GALNT3, SELENOP, MREG, GSTM4, EIF2AK4, CST6, COL7A1, KCNQ2, ALG6, ACD, AP3S1, LEMD1, MIER2, WDR35, CDH15, WDR31, ECH1, FRAS1, PRAF2, PDZD7, BICDL2, ADAMTSL5, IRS2, SCAF11, DDX24, BAHD1, CELSR2, FLNC, UCP2, ARHGEF40, GRIN2B, FHIT, DPYSL4, CERCAM, AKT1S1, GLI2, SAT1, LONRF3, SEPTIN3, UBASH3B, CSPG4, TGFB1I1, CDK2AP2, GALNT18, MFSD6, ZYX, LSM5, JAG1, MTSS2, FOXC1, PNPT1, AMN1, MYO7A, DNAH3, KDM5B, KCND3, WNT11, GRIN2D, SLC37A4, KIFC2, S100A2, SPHK2, ZNF579, DENND2B, EPCAM, MTARC1, ESRP1, ALDH3B1, FYN, POGLUT3, ARAP3, PLEC, CITED1, AKR1A1, CLIC3, ZBTB42, SLC43A2, MRPL13, APBB1, C18orf21, CLDND1, RHBDF1, CCDC102A, SORD, KLHL30, MOB3A, SAMD12, SQLE, REXO1, CPM, SHISA8, SLC18B1, IGFLR1, HCFC1, CROCC, HOXA3, RBPMS, PPA1, OR51B6, LPAR5, IFITM1, ADM2, EHBP1L1, PTPRM, RBM24, SH3BGRL2, PSD, ATP5F1A, ABTB3, SCAMP5, EXPH5, GTF2E2, DSCC1, RHPN1, CD47, JDP2, LYL1, PLEKHO2, C1orf159, RHOC, BTBD19, SETD1A, FOXA3, NKX3-2, GBX1, MAP3K1, PIP4K2B, TMT1B, DHX15, ATP11C, TMEM106A, POPDC1, GALNT14, SHC1, ATP6V0C, FOXD2, SCUBE1, CRLF1, HAPLN3, ZNF446, TIMM17B, ALPP, TAGLN, CNTROB, GNE, MGAT5B, RNFT2, MCCC2, MAP2, EEF1E1, VWDE, PHYH, CCNB1IP1, NOVA2, TCF7L1, SPRED3, MAST3, HBE1, PDLIM2, SLC9A7, TATDN3, INAFM1, IL32, SCD, FIG4, ZNF227, GAB3, RNF225, SCG2, BRF1, UTP18, MIOX, CHD9, H2AX, RAB3IL1, CASKIN2, BAX, MDH1, PLEKHA6, SATB1, RNF208, OSGIN1, SNRPE, APLP1, GADD45A, FAM162A, GPC1, KIF3C, MINK1, SERPINA1, ZNF414, TMEM139, ADGRF1, TBC1D10B, MIPEP, BCL3, PIGN, NT5E, SMAD7, GLRX2, SHF, MAPKBP1, MAPK8IP2, TENT5C, MXI1, PPP2R5B, EFNA2, THOC7, ARL4D, CYP2S1, C1QTNF1, SLC25A27, SH3TC1, PSMC6, TTC7A, LZTS1, IGSF9B, DMPK, CRAT, RAB4B, SECTM1, C2orf78, SDHAF4, RAP2B, STEAP1, PTGS1, DACT1, ZMAT5, BCAM, DENND5B, HIVEP1, HARS2, ZNF865, MAP3K6, TBX1, MYO15B, IFI6, DLK2, TSPAN4, HSP90AB1, SLC27A2, NHSL3, TCAF1, EVA1B, NEK3, CBARP, TMEM200A, GAREM1, ARRB1, CR2, IQGAP1, WWC3, ADAT3, ZCCHC8, HOXB8, ACE, CCDC88A, LCK, RNPC3, LAMA5, FRMD5, LZTS2, EREG, SYDE1, MPLKIP, PGF, ARHGEF17, MPZL3, IRF9, MAP3K12, PRR12, AP5Z1, FOXO1, DRD1, SOCS3, DCLK1, EPN1, SIK2, TMEM125, ADGRA2, SLC38A2, SELL, HOXB4, PNMA2, CLIP2, CSTA, STON2, TOR4A, MNMIP1, SHARPIN, GPER1, NEBL, PHLDB3, DHX32, INS-IGF2, HS3ST1, GPR137, NGFR, SERPINB5, WDR81, MS4A15, SARS2
Column: 41467_2022_29309_MOESM8_ESM.xlsx-PUM2_KO_CHANGED_mRNA_KEGG-Unnamed_1
Caption: of gene expression changes at the mRNA and protein levels for Pum1 knockout is 0.69**5**  Supplementary Data 5

Paper: PMC8956581 (part 1 of 4)
